Source: Rummagene, which extracts columns of genes from supplementary tables. Genes are given as human symbols even where the study used another organism, and not in the table's order.

Genes (2066): TRIM41, COL4A3, KCTD5, FNBP4, FAM219B, CBX6, LDLRAP1, TIMM10B, KLHL18, FRK, CCNL1, TET3, ZNF324B, FANCD2, MRM2, KIF1B, ZZEF1, NHSL1, TBC1D13, LRRC14, MEGF8, BORCS6, TSC22D3, N4BP2, GOLGA3, PCNT, FLYWCH1, PPARGC1A, TMED7-TICAM2, SPHK2, FAM241B, SOCS3, ELOVL6, GPR39, BRPF1, BAZ2A, MTARC2, TUB, ANKRD33B, MTMR4, DAB2IP, VPS39, DDX11, ZMYM3, IST1, MORN1, WASHC1, AP5Z1, GGT7, EXOSC6, ZDHHC7, TUBGCP6, TRIO, TCIM, EDARADD, MFAP3L, MAPK4, USP21, NAT9, CRK, TRIM56, CDC25A, KATNIP, EDC4, ACVR1B, CAMKK1, STK35, WDR11, PHF13, SETX, ARL16, ENTPD4, SH2D5, SYDE2, ZNF384, KPNB1, TOR3A, BLTP3A, RSRC2, NBPF12, RNF166, B4GALT7, ZSCAN32, C1orf159, NPY4R2, ZNF436, ZNF862, ITPKC, INO80D, ANKFY1, CKAP5, ZNF638, METAP1D, BIRC6, NFKBIE, KHNYN, DDX42, TRAM2, VAV2, FAM149A, UVSSA, ARHGEF39, SRRM5, ELMOD3, VPS18, SLC25A25, PLXNB2, FHIP1B, RAB15, MED9, ORC6, CNTRL, NUDT18, DCAF15, HUWE1, KIF13B, SOX4, PLCG1, DYNC1H1, ARNT2, HIVEP2, RNF207, EIF2B5, PIF1, DELE1, KIF7, FBN2, NISCH, PPCDC, ING5, EGFR, AADAT, KAT14, KLHL21, SMG6, CCDC88C, IL31RA, ZNF445, PYGB, GIGYF2, NAV2, CAPRIN2, PLA2G15, CEBPA, LSM14B, WDR24, NXF1, PHLDA3, GGA1, ZDHHC24, GBA2, CHST10, TMEM87B, ARHGAP17, MAML3, FZD7, GFOD2, UPF2, UBE2G2, TIRAP, ZNF106, TBKBP1, CCDC32, GATA6, ZNF558, URB2, AHNAK2, NOL3, IGFBP4, OTX1, IVD, MGRN1, ABR, MAD1L1, KDM5B, TCHP, AMMECR1L, WFS1, ZNF512B, ABL1, ODAD4, KIAA1671, BCL9, SMYD5, PLEKHJ1, SYNM, TRIM68, FOXK1, GAN, NBEAL1, SETD1B, ZMIZ2, NIPBL, SLC7A1, USP22, TBC1D17, SIX5, EVC, PRKAB2, RELT, TFAP2A, CCDC159, LMNB2, KIF24, LRRC20, RND3, SLC16A13, ZC3H7B, WIPF2, HOXC13, PTPRN2, ZNF75A, CHD8, CRY2, PPFIBP2, ZNF317, SACS, ACACB, FEM1A, NEK8, RBM8A, MAPK7, CDADC1, ACAD8, INHBB, ZNF646, ZSCAN22, ST3GAL1, SNN, GEMIN4, EIF4A2, FAM174B, HECTD4, USP32, DRC4, BLTP2, ZNF827, ZFYVE26, C19orf47, ZNF707, RECQL5, PIK3R1, NSMF, YIPF2, CASP2, ZNF175, DENND4B, MPP3, TOE1, SLC7A6OS, RFNG, TMEM101, CXCL16, MVD, ZKSCAN4, ANKRD17, KRI1, EXOC7, KDM6B, SNX33, PPP1R9A, ZSWIM4, SLC6A6, USP54, CTTNBP2NL, GPRC5A, LARS2, MTMR11, ZKSCAN2, WEE1, MAST2, SMYD4, DEDD2, EDN1, WBP1L, SLC2A6, FYCO1, SF3B3, USP35, TOGARAM1, C8orf33, KCNK5, SACK1G, FLNA, ZNF2, EXO5, CDK2AP2, JAKMIP3, SART3, CHTOP, ATG2B, PMS2, TAOK2, RIF1, ZNF211, LPIN3, STK16, CEP295, PDPR, ZMAT4, ZNF775, NMT1, EPS8L3, LAMA5, USP40, CACTIN, SP9, MUL1, GTF3C1, SMO, ZNF589, POLDIP3, SFI1, ZNF232, TBX3, CLK2, MECP2, TTC21B, TSPAN9, ARFGAP2, PPP1R16A, RASAL2, VPS13D, SLC25A38, AIRIM, ZFPM1, NDEL1, DDI2, ZNF483, SEMA3F, ULK3, LRRK2, CHD9, FAN1, TEP1, TGOLN2, ZNF502, RREB1, ARID4A, PRPF3, SH3BP4, C21orf58, PIKFYVE, SPTAN1, NCDN, CCNT1, KIF4A, SMAD3, PIK3C2B, XRRA1, PRDM11, ADNP, MAP3K9, GPR137, RCOR1, TFEB, AKR1B15, JRK, TNRC6A, IL1R1, TRMT10B, USP36, RASSF6, SMOX, MYO5A, CNPPD1, CHFR, GARRE1, FBXO44, TAF1D, TONSL, INO80, OGFOD3, TMEM222, DCAF4, GORASP1, ZXDC, TRMT61A, ARL4D, NHLRC1, HOXA1, INAFM2, PWWP2B, ZNF202, CES2, TTBK2, NOL8, OCEL1, DHX9, SS18L1, SAP30BP, CHMP6, NAIF1, PARP3, CBX2, PTPN13, CGN, OGFR, PIP4K2B, GOLGA1, COG3, CENPF, WWC1, NSD1, SMCHD1, CAMTA2, KHK, SLC66A2, TTC31, RXRA, TCF20, ACER2, CD2BP2, GOLGB1, RUNDC1, CYTH1, ZNF16, LIMD1, ZNF300, RBM15, PCNX1, ARHGEF28, IL17RC, PSD4, SLC24A1, ZNF584, GMPPB, ECE1, GPAT4, RPAP1, CLSTN3, NKX3-1, CHSY1, XYLT2, RPTOR, NRARP, AARS2, GATD1, CYP4F3, SLC39A13, TMEM9, KIF2C, PPM1F, SMAD4, MLLT1, TRIM25, EXTL3, CHD3, FIGN, NOD1, ABHD11, DDX19A, CHD7, OSGIN1, CEP72, NPAT, ZNF217, FTO, MOAP1, UTP20, RAB3A, PAQR4, PPP6R2, TRRAP, DNAJC5, TOLLIP, MED22, HECTD3, ZNF316, NT5C2, NBPF9, WDR27, ZNF155, KCTD2, FAM53C, CPSF7, POLR1A, PAPOLG, RNPEPL1, UNC119B, POLR2A, PDXK, GPAM, FAM193B, TRIM35, VPS13C, SNX19, ZNF341, ZC3H7A, DENND4C, POLQ, WHAMM, SLX4IP, GOPC, ADCY6, ATXN7L3, GXYLT1, FAM117B, ABHD4, OTUD3, LSG1, RABGAP1, ARHGEF16, PTPN21, TMEM164, CPSF1, CYTH3, RASSF1, LIN52, PLCXD2, TNFRSF12A, MICAL1, HTT, CHDH, GGA2, RAB36, PSRC1, MRPL49, MYOM3, EFNB2, VSIG10, HGH1, NPY4R, TJP1, NCBP2, DPH1, TRAK1, CDAN1, INTS1, ABCA7, SHROOM3, GORAB, PHC1, FANCE, NCSTN, DBF4B, ZNF516, MYORG, FNTA, SETD4, ANKRD18A, UBE2O, PDPK1, VPS13A, ERCC2, LMAN2L, PRR5L, SIK1, MIDEAS, STX3, THBS1, GPRC5B, CDR2L, TANC1, GPR157, PNKP, ZNF335, BCL6, AARS1, ARRDC2, VPS13B, CAMSAP1, HIF1AN, LTBP4, PLEKHM2, CTIF, KDM6A, SNX11, MYO9A, CCDC137, STRA6, ADSS1, SFMBT2, ITFG2, ASH1L, SLX4, MDN1, PXDC1, PLAU, GMIP, UNC45A, GPRIN1, MAGEE1, ZSCAN20, PEX11G, SEPTIN1, RAB3GAP1, NADK, POLG, LPIN1, RCAN1, WDR81, FAM193A, NBEAL2, ZNF510, ZBTB40, SMG9, NUP205, YEATS2, ZNF225, UFSP1, KLHDC8B, UBR3, ZNF444, TYSND1, ZC3H13, NLE1, CDK9, JMJD1C, NRG1, WHR1, BCL2L13, RASSF2, HERC2, LIMK2, TYK2, GLI2, GIT2, THBS3, RBMS2, TNS3, WDFY3, SYNPO2, SETDB1, KMT2C, NIBAN2, HEATR6, INF2, INAFM1, LHFPL2, DIAPH1, ZC3H12C, PIDD1, MAP4K2, CCDC127, MYEOV, HDAC4, SPSB2, UBAP1, LEMD3, VPS52, KDM5A, MIER2, DDX51, AKAP19, RP9, FOXK2, ZBTB34, MARVELD1, HIP1R, POLI, BRD1, SCYL3, NFRKB, SAMD4A, MAP2K7, AADAC, CENPE, NCR3LG1, C1orf115, CLCN6, DOCK3, NDE1, ZNF324, CEP350, RGP1, PEX6, PYCR1, RAB40C, ADCY7, NR2C2AP, SMG1, FUCA1, TUBG2, ZNF460, USP11, PYCR3, RTKN, TMEM201, PDRG1, SH2B1, ZBTB45, TSPAN33, MPDZ, PASK, CTDNEP1, ZSCAN21, JARID2, KANK1, SPEN, SMAD6, SIPA1L1, EML5, COLGALT1, ASB1, PRPF40B, MBTPS1, CHD2, PYGO2, CRYBG3, GPT2, RASSF3, LINS1, MAST4, IL22RA1, SNX8, POFUT1, IPO13, B3GALT6, INCENP, AGRN, MYH10, ANKRD50, KCTD15, PELI3, CIAO3, RANBP10, E4F1, KCTD11, RBSN, CEP162, HNF1A, PDGFA, TBL2, SSH1, MAPK12, ZNF74, FRMD8, CTDP1, RGL2, TIMM22, MAPK11, TLE3, MANBA, FBXL18, PHF8, DMXL2, MAFK, PIP4K2C, PARP16, ZNF792, TMBIM1, PDE4B, H6PD, ATG16L1, BICD2, RRN3, SEMA4G, SLC46A1, KANSL3, ERN1, TADA2B, CEP170B, C2CD2, DMXL1, VCPIP1, ABHD15, FLNB, SLC66A1, ENO2, SERTAD2, DDX60L, SOCS7, ASPNAT, ZNF219, RRP8, UNKL, E2F3, DHCR24, GOLGA8A, MMP24, TCAF1, SH3BP5L, KLHL12, OPLAH, ALAD, MTOR, LEMD2, ADIPOR2, CCDC134, CNNM1, CAPN10, MYOF, UNC13D, MIEF1, MICAL2, SBF1, STK40, ZNF319, CMTR1, RNF43, NBPF1, ZNF227, PCSK9, ARHGEF7, JMJD4, CD99L2, H4C15, LRATD2, CHID1, STRIP1, TLN1, WDR6, RECQL4, RHOV, GGA3, DHDDS, POLR3A, IMP4, DIDO1, MAP3K6, ST6GALNAC6, ASPM, CAMKK2, PLEKHH3, XRCC3, CEP95, USP42, UBR2, SELENOI, STX1A, DZIP1, GFER, CYTH2, TMEM167B, RALGDS, PANK4, NFXL1, ZIC5, KLF16, MAP3K8, STC2, AKAP13, CPLANE2, HAUS5, BMS1, TMEM184A, RIPK4, RBM5, DBN1, MED12, ITGB4, A4GALT, MED29, RGL1, ZSCAN25, ALPK2, GID8, WAPL, THOC2, TES, GOLGA2, CCDC93, PLXNB1, NBAS, KIAA0930, HR, BOD1L1, NFAT5, EARS2, OTUD7B, RETREG3, NEURL4, TELO2, SPTBN1, TAF1, ANGPTL4, ANKRD11, SCG5, TNKS, DPAGT1, MTMR10, THEM6, ZKSCAN3, ABCC5, KLHDC4, PRKDC, DOP1A, ZNF408, ZNF3, USP31, FNIP2, NLGN2, LTO1, B4GALNT4, ACTN1, RGS3, JUNB, HMG20A, REV3L, HROB, CDCA8, BRAP, ZBTB17, ARMC9, ABL2, SECISBP2L, HSPG2, HDAC6, CTDSP1, FBXO41, PFKFB2, PHYKPL, TRMT44, TSHZ1, SRRM2, PPP1R26, FAM217B, CELSR1, WDR4, MAN2A2, TNS2, ARAP3, TBC1D16, TICRR, RNF216, C8orf58, FOSL2, ZNF776, EVPL, WDCP, EDEM1, ASAP3, ST6GALNAC4, MEF2D, CASKIN2, DMPK, EPG5, NEK6, UPF3B, ZNF446, TRMU, IQGAP1, CDKN2AIP, MBP, GAB2, DYRK1A, SH3BP5, EEIG2, GOLGA8B, NCKAP5L, DNAJA3, RAB35, SLC23A2, BRPF3, CUL9, NHSL3, TPR, DUSP6, TSTD2, DOCK1, SNX30, DAGLB, TAF8, SH3PXD2B, SLC35C1, ZNF527, FA2H, TRAF3, CCDC142, URB1, MIGA2, USP19, FOS, KDM2B, TIGD5, RRP7A, VPS37D, PAX7, CMTM3, DHTKD1, MYCBP2, BTN2A1, MRM1, DENND3, ATM, DIP2A, KCNN4, VIRMA, ARHGAP23, SRRM1, KIAA0232, DNMBP, RTL6, PRICKLE2, D2HGDH, C6orf47, MTRFR, HARS2, MYH9, SIRAL2, KMT5C, RNF213, ZMYND8, C19orf44, DLG5, WDR59, RNF122, ANKRD13D, DCUN1D2, CLK4, ANKRD36C, ARRB1, ALDH16A1, PPM1M, IRS2, IQCC, ITPR1, C1orf74, MTCL1, MMS19, IQSEC1, OXSR1, KCTD21, PCTP, ARHGAP27, AMER1, MYH14, VASN, NPIPB4, POMK, ARHGEF25, MCL1, ASXL2, TFE3, AXIN1, TM4SF1, CAVIN1, SACK1H, GPATCH1, IKBKB, EFR3B, LRRK1, TRIM47, SLC1A4, KDM5C, UPK3B, MEIOC, CHD6, ZNF696, TSC2, C6orf141, POLE, ZNF496, SYNE2, RELL2, RAD52, RCE1, RNF145, BAZ2B, HS1BP3, SLC16A3, ZNF473, INAVA, MRTFB, LETMD1, NALF2, PHKG2, ZNF532, LDLR, TFCP2L1, TMEM51, NKD2, ANO8, WDR3, SMURF1, LRP12, ZNF740, MRTFA, SYNPO, PIM1, CSNK1D, ZNF692, MATCAP1, MKI67, L3MBTL2, LIF, SASH1, CCDC69, ZNF331, BRWD1, DOLPP1, PPP1R3B, RANGAP1, HKDC1, DVL1, STK11IP, NSUN6, SDE2, IQGAP3, CASTOR2, HOXB3, GADD45A, PEA15, STARD13, JUN, TXNL4B, ARFGEF2, INPP4A, SEMA4B, SVEP1, TESK1, BTG2, IGF2R, SETD5, IRAK2, AKAP8, ERC1, STAT2, ARHGAP11B, MIIP, GRB10, TMEM129, C1orf116, SLC38A2, IGFBP1, HIRA, WDR73, TRAIP, TRAPPC10, PPP1R12B, SLC25A30, ORMDL3, KIFC2, GTSE1, SPOUT1, MGAT5B, DOCK7, CLUH, EIF3CL, ZNF205, ZNF142, ID1, ANKLE2, NOTCH2, DDIT4, SNRNP200, ZNF160, CEP290, S100A2, ZNF75D, CDH24, LONRF2, ANKS1A, ACTR1A, SCN8A, MOB3B, PKN3, PTK2B, KIF21A, AAR2, TTC23, TOMM40L, TFIP11, BTN3A2, C2orf72, SCEL, ZNF608, MAP3K10, LBH, MADD, USP4, MOV10, PINK1, ADPRS, ITSN2, SETD1A, ZNF275, ENKD1, ZNFX1, SNX21, MCM3AP, BRF2, CSF1, C12orf43, KMT2D, VHL, CRCP, TMEM181, DCTD, COL27A1, BCORL1, ARRDC3, CCDC121, TRAPPC2L, SUSD6, SUGP2, ZBTB35, CACNA1H, KDM4B, RNF31, AXIN2, ZNF280A, PRPF8, CIRBP, RBM6, NBPF8, ZNF783, LMTK2, PEX5, CPTP, LAMB3, GALNS, ZNF107, COQ8A, SLC38A12, NAT14, DUSP3, RNF144A, AMOTL2, MYO5C, STAT6, USP20, ZKSCAN1, MRNIP, BEND3, EFNA1, KRABD4, MTCL2, ZNF550, ASXL1, TRIM65, BRD9, DYNC1LI2, ZNF224, B4GALT5, BRF1, CLCN7, CDK5RAP2, ADGRL1, NME6, DDAH1, ACSS1, ZNF200, RASA3, E2F7, EAF1, DEPDC5, ZNF791, NDST1, PI4K2A, ZNF14, PRELID3A, CCDC174, UBL4A, BDP1, ZNF236, DOHH, TNFRSF21, FBXL15, SUN2, C6orf89, PPRC1, MTSS2, STK11, BBS12, CHMP1A, WDR35, CHPF2, NKIRAS2, NR4A2, FRS3, KDM3B, TBC1D2B, CCDC126, WDR83, PRKRIP1, JADE1, KIF15, PSMC3IP, FIZ1, PABPC3, PPP1R15A, YTHDC2, PPM1H, BRD8, GGPS1, NT5M, EPHA2, ARFRP1, HECW1, ZNF766, RCOR3, HINFP, PLK3, CMTM4, PLXNA1, CCDC9B, UTRN, ELF3, CEP85, LNP1, DMTF1, WDR55, ZBTB39, CEACAM19, MYNN, LCA5, ADAR, FAT1, IL4R, BNIP1, RASEF, REXO1, AMBRA1, BLTP1, ZNF197, AMOTL1, SPATA2L, VWA1, GIGYF1, ZSCAN12, ZNF875, ZNG1F, SLC12A4, NOTCH1, NBPF11, CTNND1, KCNE4, WDR19, CWC25, IL20RB, DHX30, PHF2, STC1, NOL6, AFAP1L1, HAS3, AGAP4, SDC3, SCD, BOK, CRTC3, YDJC, TRIM3, EMSY, SEH1L, KLF10, TXLNA, SMG7, RIT1, DGKQ, MGA, DNMT1, ULK1, TSC22D1, KDM4A, FAM120B, FAM168B, TRAPPC11, CUL7, LZTR1, PMM2, UAP1L1, FBXO31, SGTA, UGCG, LENG8, IP6K1, TBC1D25, SKIC2, MICALL1, RAB3D, SEC16A, BRD2, SEPSECS, RHOT2, PRMT2, NCK2, PABPC1L, EZH1, CLDN15, DGKD, PNMA8A, SEMA4C, RBM19, TUT7, TP53BP2, DSP, DNAAF9, PISD, TNFAIP2, TAB3, ANAPC2, MICAL3, ZNF45, ITPR3, ARHGEF40, PAXX, MTERF4, DHX38, ZNF628, MYLIP, BET1L, KANSL1, MAP3K4, ACTMAP, HMGCL, ARID5B, ALPK1, SRC, MTHFSD, ZFAND3, PARP4, SIK2, SVIL, DFFB, UBN1, SLC7A6, BIN3, AP1M1, POFUT2, IQGAP2, PARP6, CDCA5, PLEKHA6, LSS, DNAJB12, USP9X, GABARAPL1, KIF20B, NAT10, RCC1L, SCAMP5, PRKAB1, PDE7B, ZHX3, NUMA1, NAV1, DHX35, TET1, CENPO, PFKFB4, HLA-E, NFE2L1, PMAIP1, FZR1, C11orf86, CXCL2, SCN1B, PROSER1, MACF1, MYBBP1A, ZSCAN2, TRIB3, PRR14L, CDK10, ZFYVE1, RPS6KA1, TNFAIP1, SGSM2, STK25, NFKBIB, ISL2, LRRC45, ARHGEF10L, PHRF1, BIRC5, PEAK1, ASB6, FRYL, GTF3C4, RANBP2, LNPEP, ANKRD42, SERGEF, CEP131, HES6, TEPSIN, TYW1B, PER1, UBP1, AGAP3, MYO15B, ZFC3H1, PEX16, C19orf25, HOXB13, SSH3, PITHD1, HMGXB3, PLEKHG2, CEP250, CSRNP1, SOX9, DIP2C, GLYCTK, COX19, RALGAPA2, BMP8B, ETV5, DNAAF10, CAMK2G, ZBTB48, PROSER2, GADD45B, CFAP263, PPARGC1B, CCDC146, ANPEP, CSPP1, TMEM79, SLC25A37, ATG4B, ERBB2, CCDC97, LARP4, ZBED8L, GPATCH3, CDC42EP4, NUDT16, CAPN15, TOR4A, XPO5, DGCR8, CHTF18, ILRUN, USF1, ERCC5, RNF123, BAG1, SLC35E2B, CYP26B1, FASTK, RICTOR, EMC9, SERAC1, TECPR2, DCAF5, CCDC9, SUPT20H, AGAP9, RAB11FIP1, SLC16A5, ZNF526, CBX4, PPP1R12C, RUBCN, STK10, NUDCD3, USP34, C14orf132, RGS2, MEAK7, SLC29A2, AEN, TNPO2, KDM7A, ISG20L2, ZNF561, OSBPL2, AGAP6, ALMS1, SLC25A44, GBF1, GALNT10, DDX31, KLHL25, TK2, TNFAIP3, SMARCA4, ZNF782, PLEKHA7, COL7A1, RHPN1, ZNF594, SHFL, PIGG, ARHGEF2, BAHD1, UCK1, FASN, ORAI2, SMG5, NAA40, CLBA1, RSRP1, ARID2, KANTR, FAM194C, MYSM1, TFAP2C, ABCB8, LATS2, ACTN4, MID1IP1, PBX4, CLMP, NUP160, CHST3, CASP8AP2, UHRF2, SIK3, CEP68, ZNF805, TRIB1, SMARCAD1, RIPK1, RUSC1, NOA1, FAM32A, ZXDB, TUFT1, USP30, ZCCHC24, WDR37, CNTROB, MYO9B, TENT4A, DGCR2, MTHFR, CPAP, R3HCC1L, AHI1, CIAO1, RNF40, HEATR1, PCF11, TIMM29, IFI16, SPTLC2, SIN3A, OCRL, GEM, TJAP1, IGHMBP2, ZNF276, DENND11, IFT172, MYO18A, ATR, IFT122, RNF168, RAB40B, AP3M2, OSBPL5, REXO4, PFKFB3, FAM13B, ZNF346, ZNF81, CYB561, ANKMY1, DOCK5, MYO1B, PTPRD, TSR2, PALD1, TMEM132A, TSC1, PNPLA3, KLF12, KIF27, RAI1, SAPCD2, DSTYK, MAFG, ARMC7, KLF13, NAXD, ZNF761, PREX1, FBXL6, KLF6, RDH13, PDCD11, HIVEP1, CFLAR, IL6R, LPIN2, SLC35A4, CHD4, ANKRD36, SNAI1, SNX29, SMTN, GRAMD4, PPL, ONECUT1, ILF3, SLC35A2, KCTD7, CEP152, SPIN3, ENTPD7, PAN2, ZNF629, MTG2, C3orf18, CNNM3, F11R, MAP3K14, ZGRF1, CYREN, POLM, FNTB, E2F2, PCNX3, ZKSCAN8, SIRT7, STAC, AHNAK, IGSF8, LUZP1, UBE2C, PRMT2IP, SDHAF1, ZFTRAF1, LIMA1, TTLL6, CARD8, P3H3, PHKA2, SUPT6H, TOP3B, HOOK2, FZD6, FOXO3, COL5A2, NUAK2, COA7, TARS2, ATF4, SYVN1, PYROXD2, RAP1GAP, POLD1, ZDHHC8, KDM2A, CROCC, CNPY4, ZBTB49, RAD9A, IER5, TXNRD3, E2F8, GPR107, CEP192, ZNF70, ZSWIM8, MTNAP1, ACACA, ENC1, AMH, GLUD2, CEP164, ZNF641, MUC5B, TMEM41A, SZT2, BCDIN3D, CCDC85C, MAML1, PEX26, SUDS3, ZNF500, FOXE1, MBD1, TRIM11, DCP1A, ASB13, ZNF778, FADD, MVK, RPS19BP1, EHD1, MYRF, H3C15, PANK2, DROSHA, PLBD2, ZNF71, TBC1D20, MLXIP, PRKCZ, GPATCH8, ATP6V1B1, CLK1, YKT6, P4HA3, BBC3, TECPR1, MCM9, OSBP, AIFM2, TERT, CYB5D1, KMT2B, SLCO4A1, SCAMP4, ARFGAP1, MAPKAPK5, ITPRIP, TUBE1, POLR3H, DDIT3, DDX6, SNPH, UQCC1, RNF215, DCAF1, DZIP1L, FBXO36, SLC35F2, AZIN1, KIAA0753, TAB1, NEK9, CCNF, FHIP2B, UTP14C, NFYA, MCAT, DTX3, CSNK1G1, RND1, NT5C, GCC1, SEC24C, ELP1, KIFC3, STON2, UPF1, MON1B, THAP3, WNT3, HEG1, NKX2-5, UBN2, NSUN4, ZC3H11A, DIXDC1, SEC22C, DUSP7, CAD, NEU3, KDM5D, RASSF7, SHOX2, NCOA2, EIF3C, NIN, MYO10, CLASRP, AP5S1, SLC67A2, DCAF7, IL17RA, PEX11A, RABEP2, LPCAT1, AMDHD2, MAU2, PAQR7, ZNF182, BAK1, CORO2A, EIF1AD, TEDC1, RAD54L, AKAP9, PLEKHG3, MTR, MYO6, UNC13B, PIEZO1, PRXL2B, HERC1, DTX4, TUG1, ENGASE, JAG1, MBD3, IRF1, NUDT16L1, TMEM143, BMERB1, WDR45B, PFAS, H2AX, LTBR, DPYSL4, PSEN1, TPRN, KPNA6, ZNF488, ZFAND4, FKBP1C, NDOR1, BRD3OS, ARAP1, CRKL, TRAF2, GATAD1, SURF6, WDHD1, ZNF263, DOK4, MAPK8IP3, ZCCHC14, BICDL1, PSD3, IFT140, RIGI, ETS2, SH3BP2, ZC2HC1C, SF1, SIPA1L2, CCDC150, SPTBN2, SYNJ2, DST, TAF1C, NOTCH3, ELK4, ZNF354B, DCLRE1B, ZNF212, ATP11A, FUOM, NTMT1, RSAD1, COG1, SLC12A7, ZNF623, CCDC57, TCEANC2, TMEM185A, KNTC1, DICER1, YJU2B, PRRC2B, AP1G2, VIL1, VWA8, SIN3B, HECTD1, DYNC2H1, ABCC2, USP24, HYI, NT5DC3, ZFAND2A, ADM, USP46, ESPL1, RAB11FIP3, CABIN1, EEPD1, WDR44, DUSP12, FAM168A, CDC42SE1, NRDE2, ARHGEF11, CPLANE1, DLC1, SHPRH, RHOB, ZNF689, MT-ND6, MSC, CD320, FBXO34, PSKH1, NINL, MTMR3, RHBDD3, ARHGEF17, CERT1, BRSK2, NOP9, FBXO6, CLDN23, IER2, TRIM5, DHX33, ALKBH4, HARBI1, SMCR8, ENTR1, TLN2, MPRIP, ZNF213, DHX8, COL12A1, TOP3A, MYLK, RAB29, UBR4, LAMB2, LHX2, RHOBTB2, WDR82, EFTUD2, SERPINE1, MFN2, FAM167A, MAST3, GON4L, UBR5, CIT, KLHL36, GMEB2, MTFR1L, GCN1, ANKS3, DIP2B, PLEC, FAM110A, CBL, WRN, PRDM15, UBOX5, WWP2, PLCH1, NBPF15, AFAP1, SUV39H1, DNAJB2, ZNF282, OPHN1, DBT, PPP1R3C, FAM43A, KMT2A, SBNO2, ZNF407, ABCD4, USB1, AP3S2, CCNL2, CCAR2, AP1G1, TMEM44, ZNF292, MAPK14, ZSCAN29, C1orf198, ANGEL1, NUAK1, ECPAS, ANKRD18B, POLL, SNAPC4, SELENOO, MOB2, ABCA2, C2CD3, SCRN1, ZMIZ1, SUCO, TP53INP1, ZFYVE27, ANKRD13A, ZNF30, WDR5, PPFIA3, ITGA3, EP400, TMEM268, IRAK1, LAMA3, CUEDC1, PER2
Column: cd-23-1212_supplementary_table_s2_suppst2.xlsx-A549_RIP_targets-Unnamed_4

Genes (298): HSPD1, TACC3, GJB6, AGT, CENPM, SLC75A1, CCT4, LRPPRC, HAP1, IL1A, WIF1, CHTF18, DNA2, DCX, EIF3B, RPUSD1, E2F2, CHEK2, UHRF1, AVPR1A, HLF, RPL7, RPS7, IL34, CSE1L, MSH6, HSD17B6, LBP, GSDME, CLDN6, IP6K3, TROAP, RNF175, KCNB1, ERAL1, XRCC6, SHMT2, TPI1, INCENP, KCNQ2, ZMAT4, NSD2, THOP1, VRK1, RPL7L1, H2AC21, CENPU, H2AX, NUPR2, AGPAT5, PNN, MCM8, PCSK1, SHISAL1, RAD51AP1, KIF15, LIG1, AOC2, CAPN15, ZNF598, PLAT, FANCI, CCNA2, BLM, PRSS21, HAO2, CCNF, GEN1, PNPT1, KBTBD12, ZGRF1, NOP14, H2AZ1, EIF3D, MBD6, NCAPD2, FZD10, MKX, HES7, RPL24, ALDH3A1, AOX1, C8B, NR0B2, CHGB, MEGF11, TRAIP, XAGE2, NXPH4, NXF3, SYT8, HMCN2, NR1H4, WBP11, LDHB, ARHGEF4, MYBL2, BUB1B, ATG2A, SANBR, GNL3, LYAR, ZSCAN31, CENPO, NOLC1, XRCC2, CKAP2L, CHAF1A, VASH2, H2AC17, AURKB, PBK, HASPIN, SMC6, CDC6, SERPIND1, TTLL12, PTCHD1, RGS12, LMNB2, SELENOI, GINS2, RAD54L, ZNF718, GRM4, RUMY4, PLA2G4F, CCDC198, FGL1, HKDC1, NGF, NDC80, PEG10, PPM1G, H3C13, INTS1, XRCC3, CTSV, SULT1C2, GRK7, RCOR2, DNAAF5, H4C3, CCT7, H1-0, C4orf46, BARD1, ADH1C, MAD2L1, FBXO4, H4C1, FANCA, RCCD1, POC1A, TMEM178A, CLDN2, RRM2, RAB26, KDR, H1-4, CDCA5, BUB1, SPC25, NCAPH2, IQCN, PLK4, GLB1L3, FKBP4, ZFP42, LFNG, ESCO2, H2AC4, CDCA8, TM4SF4, DNAH17, TEX29, GINS4, RTKN2, CTNND2, TET3, ACTN2, SCN2A, RECQL4, NUDT7, TNFSF11, ZFAT, SLC38A4, DSCC1, PHGDH, SPINK5, SUZ12, CDT1, MCM5, PRAME, POLD2, TRMU, TRIM72, TERB1, ENTREP2, COXFA4L2, GTSE1, PRMT1, CATSPERE, FABP3, KRAS, DDX1, RSPO1, SMC1B, CDC45, WDR43, NCAPG2, DBF4, CCAR2, PLK1, BAALC, UCN3, PSMC3IP, SLBP, CABLES2, TYMS, RANBP1, CDCA3, ACP7, RANGAP1, CDC25A, PRG4, A4GALT, GPC5, CLUH, FST, SPRR3, TIMCC, CHST4, SCTR, CLGN, CABP7, SYNDIG1L, CCDC150, POLD1, FOXM1, RPS10-NUDT3, PACSIN1, DDX11, PIF1, PHB2, H3C1, IMPDH2, H2AC15, H2BC13, H2AC13, KIFC1, TMPRSS11D, GSTCD, NELL1, ERLN, TF, HMGB2, PSRC1, FASTKD4, BAAT, AGMAT, GRIK1, VEPH1, NOP2, VSNL1, KIF18B, UBE2S, HEPACAM2, PKHD1, RIMS1, NUDT1, CENPA, TICRR, MIS18A, ATAD5, TAF5, POLQ, CSNK1E, SLX9, NCAPH, SAPCD2, PLB1, CDCA2, EFCAB10, PAX7, STK32B, LHFPL4, TRPS1, KL, TONSL, SLC52A3, TMEM97, RPS2, LGALS4, CENPE, GPCPD1, BRCA1, SGO1
Column: cd-23-1212_supplementary_table_s3_suppst3.xlsx-P2_vs_Others_DEGs-List_of_DEGs_between_P2_group_and_the_rest_of_the_patients

Genes (363): CGRRF1, CCDC122, SYDE2, ZNF823, TOE1, UTP15, PRRG4, GJC1, SEPHS1, RALBP1, MPPE1, ZNF490, AKAP10, PBDC1, EXOSC4, SLC15A2, RSPO2, PSMG4, SOX18, RSPO1, ZKSCAN3, ING3, PSMB9, ALKBH4, APCDD1, OMG, MUC21, RSAD2, TMCC2, RNF126, EHD3, CRACDL, BEST1, UQCC3, YBEY, METTL13, POP7, CBR3, ZSWIM7, MPST, ZNF502, KANK3, ALDH2, TNFSF10, ICAM2, TMED9, PGBD1, ZFP82, TMEM150C, H2AC25, ZNF688, MAP3K19, ANKRD13D, SERPINH1, ARC, PRKCG, TMEM8B, MSRB2, IKBIP, UHRF1, MTRES1, EMSY, ZUP1, SVBP, RTP4, BCL10, ZKSCAN7, BORA, SLC16A9, ZNF558, KLRG2, BCAS2, TRAFD1, STMND1, CASZ1, FAM151B, GMPPB, PHF5A, EPOR, MRPL17, ZFP69, HDHD3, ZNF610, LMTK1, KDELR3, ZFAND5, ANOS1, DDX55, TCTN1, CYS1, ZNF214, TNS3, TAF1D, ZNF680, RASL11A, ZBTB47, ZNF790, ILDR1, ZNF880, SCYL3, ATRIP, AJM1, THUMPD3, GPRIN2, ZNF486, EIF4EBP1, ZNF184, GRAMD2A, VIPR1, THAP3, NR4A1, ZNF66, ASTE1, PRICKLE1, SLC46A2, NDNF, RHOV, MICOS13, SLCO4C1, ZNF205, DOLPP1, ZBED8L, TM2D2, FUNDC1, ZNF737, PPP2R2D, ZNF454, SEMA3B, ZKSCAN5, FADD, PLPPR3, PDPN, CEBPB, CDNF, ZFP1, UBALD2, ZNF837, TPT1, BCHE, TACO1, GINM1, ZNF583, LRRC36, ZFAND4, RGS16, MISO1, CHCHD1, MRTO4, RP9, RUSC1, NYAP2, ARV1, PANK3, OSGIN2, BRAT1, FUCA1, SOX17, ERCC1, MRPL51, CD99L2, LRRN1, SAXO2, ABCA7, ARHGAP11A, CENPT, NETO2, THAP8, ZFYVE19, ZNF684, ALKBH7, ZSCAN21, HEY2, WDR38, BRI3, HEY1, ZNF786, IDO1, IL1R2, NME6, C1QTNF7, ZNF500, ZNF33B, CYP39A1, SPMIP4, SBK1, SLC29A3, ZNF606, ACOT13, PGP, PLA2G12A, C2orf68, PUSL1, IL5RA, SUSD5, SYNC, DEXI, TUBA4B, ZKSCAN4, ZNF14, SLC25A53, TMEM175, ZSCAN25, GADD45GIP1, LRRC10B, TMEM187, ZSCAN31, ZNF415, BDNF, ZNF75A, HOXB7, LIPH, LAYN, EBAG9, ZNF133, SOSTDC1, RTKN2, KANK4, BIVM, GPX8, RHEX, FGFBP2, GNG11, ZNF681, TMEM178A, TSPAN12, METTL21A, VSNL1, SLC19A3, CLCN3, DYNC2I2, DCDC2, JMJD4, ARSK, KCTD6, LRRC14, CA5B, DMAC1, PLK4, SEMA6D, LGI4, COLEC10, QNG1, SMPDL3B, ENPP5, UPK3B, SUPT4H1, LRRN3, FANCA, DXO, NKX2-1, ZNF595, GUCY1A1, ZNF669, AXIN2, DNAAF2, PRR3, NHSL1, ZNHIT2, FHL5, WNT7A, ZNF74, ZNF124, GJC2, LRRC4B, FGF10, PIM3, PLLP, THEM4, CAMSAP3, NUDT12, NUDT19, FBXL8, VLDLR, WDR53, CINP, SETMAR, TSC22D1, RFXAP, ZFP2, EXTL3, ST3GAL5, TWIST1, ADRA1A, SHISA3, KNSTRN, ORMDL2, CEBPA, TET1, ZNF227, ZNF563, TMEM60, TRIAP1, CNGA4, ZNF616, SEMA3F, ZNF613, TIGD7, B4GALT6, ATP6V0E1, ZNF727, TDP2, ACKR1, CCL28, SKA3, ZNF32, DHX32, RAD17, DENND6A, PLEKHH3, UTP23, MRPS12, TMEM9B, KLC1, ZNF441, ZFP69B, ZNF550, AP1M1, GLT8D1, EFCC1, TTLL10, PTCH1, PGBD5, SLIT2, AP4B1, MEOX2, CD300LF, MAP4K2, KITLG, PLEKHA6, GTF2E2, CSNK1G3, STK16, TUBA1C, PRPSAP1, AVPI1, ANKRD66, PHF12, C5orf22, CASS4, LRRC61, BLOC1S4, ZNF398, ZCCHC9, GREM2, FN3KRP, TRAP1, RNF43, ZDHHC4, GASK1B, PAQR7, PECAM1, ID1, DORIP1, MANEAL, TAF6L, RPL36A-HNRNPH2, PINK1, FGF7, DUSP8, LRIF1, NKD2, LRRC75A, LRIG3
Column: cd-23-1212_supplementary_table_s5_suppst5.xlsx-Hypo_Hyper_methylated_gene_list-List_of_hyper-_and_hypo-methylated_genes

Genes (189): RPL11, PPIG, SAMHD1, CAMK1D, CMC1, MED27, TLK2, MSS51, KCTD7, ADIPOR2, RELL1, VIM, TRABD2B, CMTR1, RAB3GAP2, H1-3, LSAMP, STAT1, NID1, RFX2, LYZ, PHF20, NFATC1, DERL3, SUN2, SAT1, LYPD1, SLCO5A1, DIP2B, VTI1A, TSPAN9, CHD1L, RPL19, GAREM1, CDK8, ANXA11, NTM, PRKCH, AHCYL2, CTNNA1, MYOF, COL4A1, TOX, TMEM50B, CFDP1, GNAL, RASAL2, RPL8, PRKAR1A, AUTS2, C1QTNF1, RPS8, CARMIL1, ZDHHC9, UBASH3B, APP, RUNX2, B4GALT1, LRRFIP1, NRG3, IMPA1, PITPNC1, TOP2A, HAPLN3, RPLP2, HRH1, FTL, LDB2, HIF1A, IKZF2, SLC7A1, SACK1A, SIK3, MCC, PTRH1, ENTPD1, SERGEF, KIAA1217, SF1, PCID2, GRB10, GAPDH, BCAM, SCRN1, PRKN, GLS, CHURC1-FNTB, SPOCK1, PACSIN2, ERBB4, TNFRSF10D, NFASC, ABTB2, COL8A1, TAFA5, DNM2, NFATC2, CCN4, R3HDM2, RPL28, VCL, HDAC7, NIBAN2, EIF3G, RPS4X, NAV2, EGF, SGMS2, APC, H2BC9, LPP, TOP1, BRD7, SEMA4A, ENTPD7, CCDC88A, BUD31, RNGTT, RPLP1, P2RX1, PSMD1, EBF4, PPIL4, GPC5, EGLN3, S100A10, PSMD11, NOP58, SLC22A23, TTC12, TEAD1, RPL24, F11R, ASAP1, CNKSR3, ARHGAP26, PLCB1, MAPKAPK2, VPS41, PCED1B, KIF13B, PTPRG, MSN, LARP4, UQCC1, RPS6, COL5A2, ARF1, PRKCA, RFLNA, PTK2B, UBE4A, EML4, KSR1, MAT2A, RPS18, IGF2BP3, RBM14-RBM4, SLC22A4, USP12, IL20RB, MMADHC, PLPPR2, NLGN1, BORCS5, LRRIQ1, OARD1, ELOVL5, TIAM2, PTBP3, SNX17, TFCP2L1, SPSB1, MTHFD1L, TMEM177, ABLIM1, FN1, MAP2K3, PSME4, KCNK1, S100A11, RPS27, IRAK2, HMGA1, ETV5, XPR1, PIGF, SGPP2, CLP1
Column: cd-23-1212_supplementary_table_s5_suppst5.xlsx-Hypo_Hyper_methylated_gene_list-Unnamed_1

Genes (363): DPH3, FBXL17, TMEM88, CHLSN, TDRD7, MRPL37, NCKAP5, MAP4K2, IL5RA, SKOR1, MED25, FANCC, KIF26A, MAP3K8, GCLM, NDEL1, ZC3H12B, PLPPR3, CCDC187, GPSM1, TIGD4, CTXND1, ABTB1, TTLL10, DLG3, STMND1, NIPAL4, TCEAL5, ABHD18, ROBO2, ABHD5, NEK5, SH2D1B, GSPT1, TM2D3, EYA1, IHH, NLRP9, CHRM4, CD34, EXD1, THSD4, INSIG2, NPHP3, DYDC2, SSBP3, DNASE2B, SLC10A7, TEX14, VEPH1, GLOD4, STEAP4, PBX1, C10orf105, SLC14A1, CAV3, WDFY3, NEURL1B, AGO3, PLCXD3, CHST9, CD300LF, UGGT2, NWD1, BRINP3, APOBEC3A, PRKCG, SELENOP, CXCR5, ANKRD66, RSPO4, CRYAB, ABCD1, CEP57L1, XRCC3, ADSS2, CFAP52, JPH2, VLDLR, GARIN4, MYCT1, KDM4B, CD300LG, FAM167A, RHEX, CASQ2, FAM216B, SULT1C4, KLC1, ACOXL, CCIN, ADGRB3, PMFBP1, BEND7, AFF2, NOTCH4, TMEM192, PPP2R2A, PROSER1, DNAI1, RASSF3, COLGALT2, STYX, DRC5, ASPA, DXO, STK10, IL1R2, AGPAT4, EYA4, EIF1AY, SLC6A1, ORMDL1, CHRM2, BTRC, DLL1, GANC, FGFBP2, SLC9A6, PSMC5, ADAMTS17, DDX39A, PAK4, BCOR, TEKT3, NODAL, C2CD4B, ECT2L, CHURC1, EIF3F, LDB3, IL33, BKGD, RCAN2, PKHD1L1, DNMT3A, FOXO3, SHLD2, BPHL, SLC51B, COLEC10, RASIP1, HMGCL, RCC1L, SPA17, JAK2, ANKRD1, LRRC18, MAP6, DZANK1, MTUS2, FGF14, FAM184A, CCDC40, ATXN7L1, KLHL29, VPS26C, TRPC4, ARHGEF12, ADRA1A, DGKZ, ADRA1D, ELF4, SLC30A9, TPPP3, MICOS13, CLEC1A, SPATA32, CD300E, MIB2, METTL4, CAVIN4, PPM1L, KLHL41, CYP4A11, EIF2S2, TXLNB, DNPEP, ATPAF2, DHRS12, SLCO4A1, PPP2R5C, PIGA, DSCAML1, ADCYAP1R1, GTF3C1, KLHL8, SLC6A4, NAT8, KLHL27, MRPL18, C1QTNF2, KCNJ12, NMRK1, GBP5, SGCG, CXCR1, SPDYE1, PRKCQ, ACTN1, SH2D3C, SPSB4, LCP1, GTF2E2, FFAR4, CD5L, TRMT10A, ANKUB1, GUK1, TRIM4, WDR49, NAIP, ANKS3, LZIC, MYOC, C10orf95, ITLN2, TMC2, UPK3B, AK8, DNAH3, CLDN34, MCHR1, CFAP91, VPS53, LILRA1, MAK, GJC1, MMAB, IGFN1, CCDC13, PRX, SEMA3G, MUSTN1, NBR1, BLMH, RSPO2, NUP98, CRAT, LRRTM4, FLT3LG, PDE2A, SAPCD1, PAAF1, NOVA2, DUSP28, CA4, CHD3, CDS2, MAP4K4, IDI1, CHRM1, GRK5, SCN1A, AKAP6, GJC2, NOL8, DES, RGS9BP, DRC3, PSMG4, MASP1, HS2ST1, CHCHD1, C12orf60, ZNF677, GPD1L, CX3CR1, AQR, TESK2, GRIA1, TCEAL7, PRPF3, FRMD3, LYSMD2, MXRA7, UPB1, PEX26, CPED1, RELA, KCNJ5, RECK, SF3B3, TFPI, CAMK2A, RARRES2, TUBB1, LRRC36, POLDIP2, CFAP107, TLN2, GALNS, OCIAD1, UCKL1, QKI, ABCA13, CHKB, SLITRK2, PCSK7, CERS5, ANK3, RIPOR3, SCUBE1, KCNJ3, IQSEC3, SORBS1, PTPRM, PPA2, MED12L, TEK, GRAP2, COL4A2, PTPRT, HSPB9, DOCK4, EIF2B2, PCDH10, STAG3, SLC33A2, ZBTB17, RADIL, GRIK4, LENG1, XKR6, CYB561D2, RBM23, ST6GALNAC3, NPY1R, ARHGEF10, HIP1R, PRIMA1, FHL5, ADPRH, CLCA2, TXNDC17, MYOM2, CPT2, TMEM108, MCOLN2, PGM3, FOXP2, RPA1, TCAP, ELAVL1, ALOX12, ATP2C1, FAM124B, PBX4, MAP3K19, DCP1A, ETFBKMT, POU6F1, CD36, CAPN7, NAA38, RXFP1, TLE4, MAGI2, ARC, AFF3, IPO5, CIMAP1C, USP14
Column: cd-23-1212_supplementary_table_s5_suppst5.xlsx-specific_methylated_genes-List_of_NL-specific_and_tumor-specific_methylated_genes

Paper: PMC11528209 (part 4 of 5)
